Source: Rummagene, which extracts columns of genes from supplementary tables. Genes are given as human symbols even where the study used another organism, and not in the table's order.

Genes (6): SLC22A8 SLCO1B1 SLCO2B1 SLCO1B3 SLCO1A2 SLC22A7
Column: v1.xml-Table_1-Flavonoid_source

Paper: PMC13712277
